Source: Rummagene, which extracts columns of genes from supplementary tables. Genes are given as human symbols even where the study used another organism, and not in the table's order.

Genes (62): GGA2, ZKSCAN2, HS3ST4, COQ7, RPS15A, CHP2, SCNN1B, KNOP1, LCMT1, CACNG3, TMC7, ARL6IP1, PRKCB, AQP8, CDR2, PLK1, THUMPD1, SCNN1G, ERI2, IQCK, VWA3A, METTL9, MOSMO, UMOD, PDILT, UBFD1, POLR3E, ARHGAP17, COG7, HS3ST2, RBBP6, DCUN1D3, VPS35L, PDZD9, SYT17, ACSM3, EEF2K, SMG1, ERN2, SLC5A11, TMC5, LDAF1, CRYM, GP2, USP31, ZP2, DCTN5, ACSM5, LYRM1, NDUFAB1, OTOA, ACSM2A, GPR139, GPRC5B, EARS2, GDE1, ANKS4B, CCP110, DNAH3, UQCRC2, PALB2, TNRC6A
Column: pgen.1002898.s011.docx-0-Table_S7_Gene_coverage_information_by_gene_for_each_target_capture_sample_3
Caption: targeted sequence, 75% had greater than 10× coverage, and nearly 70% had >30× coverage (**Table S7**)  Gene coverage information by gene for each target capture sample. Percent bases covered and average coverage depth is provided for each sample that was sequenced using next-generation technology. Coverage is listed by target gene.(DOCX)  Click here for additional data file

Paper: PMC3441646
